Source: Rummagene, which extracts columns of genes from supplementary tables. Genes are given as human symbols even where the study used another organism, and not in the table's order.

Genes (6): BCL6 CD36 FABP1 FOXO1 SLC27A2 SLC27A5
Column: 12967_2024_Article_5592.nxml-Table_1-Genesymbol

Paper: PMC11340099
